Paper: PMC3832188
Gene lists read by software from the paper's tables and supplementary files (Rummagene). Names were converted to human gene symbols, whatever the organism studied; row order is not kept.

Column: v1.xml-Table_5-Symbol
Genes (19): DTNBP1 GABBR2 GABRB2 GABRG3 GLRA3 GRIA4 GRIK4 GRIN2A GRM5 GRM8 HTR4 KCNA1 KCND2 NCAM1 OLIG2 PDE4B PLA2G4F SERPINA6 TPH2
